Paper: PMC7457817
Gene lists read by software from the paper's tables and supplementary files (Rummagene). Names were converted to human gene symbols, whatever the organism studied; row order is not kept.

Column: ott-13-8641.nxml--mRNA
Caption: and down-regulated mRNAs; hsa-miR-106b-5p and hsa-miR-125b-5p were the most up-regulated and down-regulated miRNAs, respectively (**Table 2**)  Top 10 Up- and Down-Regulated DEmRNAs and DEmiRNAs in CSCCCDKN2AKNTC1MCM2DTLECT2SPAG5RFC4MCM6KIF14TIMELESSUPK1ACRNNENDOUCRISP3EDN3MALBBOX1SLURP1PPP1R3CDSG1miRNAhsa-miR-106b-5phsa-miR-21-5phsa-miR-18a-5phsa-miR-142-3phsa-miR-125b-5phsa-miR-203a-3phsa-miR-99a-5phsa-miR-497-5phsa-let-7c-5phsa-miR-195-5phsa-miR-100-5phsa-miR-149-5phsa-miR-199b-5p
Genes (20): KIF14 ECT2 DTL DSG1 BBOX1 SLURP1 MAL CRNN KNTC1 EDN3 PPP1R3C RFC4 CDKN2A SPAG5 CRISP3 UPK1A ENDOU MCM2 MCM6 TIMELESS
